Paper: PMC5127901
Source: Rummagene, which extracts columns of genes from supplementary tables. Genes are given as human symbols even where the study used another organism, and not in the table's order.

Column: main.nxml--S_N
Caption: strongly agree was used to rate the responses of the respondents as shown in **Table 1**  Respondents view on the company's health and safety policyFreq.C1C2C3C4C5C6
Genes (5): C2 C3 C4A C5 C6
